Source: Rummagene, which extracts columns of genes from supplementary tables. Genes are given as human symbols even where the study used another organism, and not in the table's order.

Genes (10): RPS5, RPS20, RPS18, RPS19, RPS17, RPS15, RPS24, RPS29, RPS13, RPS23
Column: ja5c13115_si_001.pdf-1-S3

Paper: PMC12576828
